Paper: PMC9800604 (part 8 of 9)
Gene lists read by software from the paper's tables and supplementary files (Rummagene). Names were converted to human gene symbols, whatever the organism studied; row order is not kept.

Column: Table_4.xlsx-subcluster_3_severe_vs_mild-CD16_CD8_TEMRA_3_severe_vs_mild
Genes (463): ABCF1, ABHD14A, ACAA2, ACTN4, ADAM10, ADAM8, ADAR, ALKBH7, ALOX5AP, ANP32A, AP2S1, APH1A, APOBEC3G, ARF4, ARGLU1, ARID4B, ARL6IP5, ARPC3, ARPC4, ARRB2, ASAH1, ATM, ATP5MC3, ATP5ME, ATP5PB, ATP5PF, ATP6V0E1, AUP1, BATF, BNIP2, BST2, BTG1, BTG2, C12orf75, C12orf76, C1QBP, C1orf21, CALR, CANX, CAPZA1, CARD16, CASP8, CAST, CAT, CBLB, CCAR1, CCL4L2, CCNH, CCNL1, CCSER2, CCT4, CCT7, CD164, CD300A, CD3E, CD48, CD5, CD52, CD63, CD74, CDC26, CDC40, CDC42EP3, CDK2AP2, CDKN1B, CDKN2D, CHD4, CLEC2B, CLIC3, CMC1, CMTM3, CNOT6L, COA8, COMMD8, COX14, COX5A, COX7B, COX7C, COX8A, CTDSP1, CUTA, CX3CR1, CXCR4, CYC1, CYCS, CYFIP2, DAD1, DARS1, DAZAP2, DCTN2, DDIT4, DDOST, DDX24, DGUOK, DNAJC3, DSTN, DUSP1, DUSP2, DYNLL1, EEF1D, EFHD2, EIF1AX, EIF2S3, EIF3A, EIF3E, EIF3H, EIF3M, EIF5, EIF5A, EIF5B, ELF1, EMB, EPRS1, EPS15, ERAP2, ERCC5, ERLEC1, EVL, FAAP20, FAM107B, FAM177A1, FBL, FBXW5, FCGR3A, FCMR, FCRL3, FCRL6, FDPS, FERMT3, FGFR1OP2, FGR, FKBP5, FKBP8, FLNA, FLOT1, FNTA, FRG1, GADD45B, GAPDH, GBP1, GBP5, GGNBP2, GHITM, GIMAP5, GIT2, GLTP, GMFG, GMPR2, GNAI2, GNAS, GNLY, GNPTAB, GOLGA4, GPR174, GPR65, GPS1, GPSM3, GSTK1, GTF2B, GZMB, H1-3, H1-4, H2AZ1, H4C3, HDAC1, HIGD2A, HIKESHI, HLA-A, HLA-DPA1, HLA-DPB1, HLA-DQA2, HLA-DQB1, HLA-DRA, HLA-DRB1, HLA-DRB5, HM13, HMGB2, HMGN4, HNRNPDL, HNRNPM, HP1BP3, HSP90B1, HSPA4, HTATIP2, IAH1, ICAM3, IDH3G, IER2, IFI6, IFITM1, IFITM2, IFITM3, IKZF2, IL27RA, ILF3, ISG20, ITGB2, ITM2A, ITSN2, JPT1, JTB, JUN, JUNB, KARS1, KHDRBS1, KIF5B, KIR2DL3, KIR3DL1, KLF3, KLRB1, KLRC4, KLRG1, LAIR1, LAT, LBR, LCK, LEPROTL1, LGALS1, LMAN2, LSM5, LYAR, LYPLA1, MACROH2A1, MAD2L2, MAGOH, MAP2K3, MAP4, MAPK1IP1L, MATK, MCL1, MCUB, METTL5, MIER1, MMADHC, MORC3, MPC2, MRPL34, MT-ATP6, MT-ATP8, MT-CO1, MT-CO3, MT-CYB, MT-ND1, MT-ND2, MT-ND3, MT-ND4, MT-ND4L, MT-ND5, MT-ND6, MT1X, MT2A, MX1, MYD88, MZT2B, NAP1L4, NCR1, NDUFA11, NDUFA12, NDUFB9, NFKBIA, NGRN, NINJ1, NKTR, NMI, NOP10, NOSIP, NSD3, NUB1, NUCB2, OCIAD2, OGA, PAIP2, PARP8, PARVG, PCBP1, PCM1, PCMT1, PDCD10, PDCD4, PET100, PFDN2, PGLS, PHPT1, PIK3R1, PITPNC1, PLEK, PNRC2, POLR2L, POLR3GL, POP4, PPCS, PPDPF, PPHLN1, PPIG, PPM1G, PPM1K, PPP1CC, PPP1R12A, PPP1R2, PRDX1, PRKACB, PRMT1, PRPF38B, PRRC2C, PRSS23, PSIP1, PSMA1, PSMA6, PSMC4, PTGES3, PTPN2, PTPN22, PTRHD1, PYCARD, RAB2A, RAB5C, RAB5IF, RAB6A, RAB7A, RAB9A, RAD21, RALY, RASSF5, RBM25, RECQL, RELA, RER1, RFTN1, RGS10, RGS19, RHOF, RHOG, RIC8A, RNF125, RNF181, RNF216, RNF7, RNH1, ROCK1, RPL18A, RPL21, RPL3, RPLP1, RPS17, RPS2, RPS26, RPS29, RPS4Y1, RPS7, RSAD1, RSBN1L, RTRAF, S1PR1, SAMD9L, SAMHD1, SAP18, SARAF, SAT2, SCAND1, SDF4, SECISBP2L, SERINC1, SF3A1, SF3B2, SF3B6, SFXN1, SH2D2A, SH3BGRL3, SH3BP5, SH3GLB1, SH3KBP1, SHFL, SHKBP1, SIRT2, SIT1, SLA2, SLC25A6, SLC44A2, SLC75A1, SLFN5, SMAP1, SMAP2, SMCHD1, SMDT1, SMIM7, SMS, SNRPE, SNRPN, SNU13, SNX17, SON, SP110, SPCS3, SPON2, SPSB3, SRGN, SRPK1, SRRM1, SRSF11, ST13, ST3GAL1, STMN1, STRAP, SUB1, SUPT16H, SYNCRIP, SYNE2, SYTL3, TAP2, TBCB, TBX21, TERF1, TEX264, TKT, TLE5, TMBIM1, TMED10, TMED2, TMED4, TMEM109, TMEM160, TMOD3, TNFAIP3, TOMM6, TPR, TRADD, TRAM1, TRAPPC1, TSC22D3, TSEN15, TSSC4, TUBA1A, TUBA1B, TUT4, TWF2, TXN, TYROBP, TZMP1, UBE2A, UBE2I, UBE2V2, UBXN1, UCHL5, UPF3A, USP11, UTP23, UTRN, UXT, VASP, VDAC2, VPS29, VPS36, WBP1, WBP2, WDR45, XAF1, XBP1, XCL1, XRN2, YIPF3, ZFP36, ZFP36L1, ZFP36L2

Column: Table_4.xlsx-subcluster_4_mild_vs_healthy-CD16_CD8_TEMRA_4_mild_vs_healthy
Genes (1168): AAK1, AATF, ABHD14A, ACAP1, ACAP2, ACLY, ACTR3, ADAM8, ADGRE5, ADGRG1, ADSS2, AFF1, AFF4, AGK, AGPS, AGTPBP1, AHNAK, AKIRIN1, AKR1B1, ALG13, ALG5, ALKBH5, ALKBH7, ALOX5AP, ANKHD1, ANKRD17, ANP32B, ANTKMT, ANXA1, ANXA11, ANXA2R, ANXA7, AOAH, AP2B1, AP2S1, APLP2, APOL1, APPL1, ARB2A, ARF4, ARF6, ARHGAP15, ARHGAP17, ARHGAP45, ARHGAP9, ARHGEF1, ARHGEF6, ARHGEF9, ARID4A, ARID4B, ARL16, ARL2, ARL6IP1, ARL6IP4, ARMC6, ARPC1A, ARPC1B, ARPC2, ARRB2, ARRDC1, ATG16L2, ATM, ATP1A1, ATP1B3, ATP2A3, ATP5F1A, ATP5F1D, ATP5MC1, ATP5ME, ATP5MG, ATP5PO, ATP6AP1, ATP6AP2, ATP6V0B, ATP6V0D1, ATP6V1E1, ATXN10, AUP1, AURKAIP1, BABAM1, BAG6, BANF1, BCAP31, BCL11B, BECN1, BLTP1, BMAL1, BOD1L1, BRD2, BRD4, BSG, BTG1, BTN3A1, BTN3A3, BZW1, C11orf21, C12orf75, C12orf76, C14orf119, C16orf54, C19orf25, C1GALT1, C1orf21, C1orf35, C22orf39, CABIN1, CALCOCO1, CALHM2, CALM1, CALM2, CALM3, CALR, CAMLG, CAPN2, CAPNS1, CAPZA2, CARD16, CARHSP1, CASP4, CASP8, CAST, CBLB, CBR1, CCAR1, CCDC107, CCDC12, CCDC124, CCDC47, CCDC85B, CCDC90B, CCL3, CCL4, CCL4L2, CCNDBP1, CCNG1, CCSER2, CCT2, CCT3, CCT7, CCT8, CD2, CD27, CD2BP2, CD37, CD46, CD47, CD48, CD5, CD52, CD58, CD69, CD7, CD74, CD84, CD8A, CD8B, CDC123, CDC25B, CDC37, CDK11A, CDK17, CDK2AP2, CDK5RAP3, CDKN1B, CDV3, CELF1, CENPC, CENPT, CEP290, CEP78, CERT1, CFAP298, CFDP1, CFH, CFL1, CHAMP1, CHD2, CHKB, CHMP4A, CHMP5, CHORDC1, CHST11, CHTF8, CIAO2A, CISH, CITED2, CKLF, CLIC3, CLINT1, CLTA, CLTB, CMTM3, CMTM6, CNN2, CNOT4, CNOT7, CNST, COA3, COA6, COL6A3, COMMD6, COMMD7, COPE, COPS6, COPS8, COPS9, COPZ1, COX14, COX16, COX20, COX5A, COX7A2L, COX7B, COX7C, CPT1A, CREBRF, CREBZF, CRIP1, CRLF3, CRYBG1, CSNK1A1, CST3, CST7, CTR9, CTSD, CTSW, CUEDC2, CUL2, CUTA, CXCR3, CXCR4, CYB561A3, CYB561D2, CYB5R3, CYCS, CYFIP2, CYREN, CYRIB, CYTH1, CYTH4, CYTIP, DAD1, DCAF11, DCAF7, DCK, DCP2, DCPS, DCTD, DCTN1, DDA1, DDB1, DDIT4, DDT, DDX18, DDX21, DDX27, DDX3X, DDX46, DDX55, DECR1, DEF6, DEK, DELE1, DENND2D, DFFA, DGKZ, DHRS7, DHX30, DIP2A, DKC1, DLGAP4, DNAJB1, DNAJB6, DNAJC10, DNAJC3, DNAJC7, DNMT1, DNPEP, DNTTIP2, DOCK8, DPH3, DPP8, DPY30, DRAM2, DUSP1, DUSP11, DUSP2, DYNLT3, EAPP, EBP, ECD, ECSIT, EFR3A, EHMT1, EIF1B, EIF2A, EIF2AK1, EIF2AK2, EIF2S1, EIF2S2, EIF2S3, EIF3F, EIF3G, EIF3I, EIF3J, EIF3M, EIF4A2, EIF4B, EIF4E2, EIF4G2, EIF4H, EIF5, EIF5A, ELMO1, ELMO2, ELOB, ELOF1, EMC10, EMC7, EML4, ENO1, ENSA, EOMES, EPRS1, EPS15, EPSTI1, ERAP1, ERAP2, ERGIC1, ERGIC2, ERLEC1, ERP44, ESYT1, ETS1, EVI2B, FAAP20, FAM107B, FAM120B, FAM162A, FAM174C, FAM204A, FAM217B, FAM32A, FBXO3, FBXO34, FBXO7, FBXO9, FCGR3A, FGD3, FKBP11, FLI1, FLII, FLNA, FLOT2, FNBP4, FOXJ3, FOXN3, FPGS, FRG1, FRYL, FTL, FUT8, G3BP1, GAB3, GABARAPL1, GABARAPL2, GAK, GATA3, GCSAM, GDI2, GEMIN7, GGA1, GHITM, GIMAP6, GLG1, GLIPR1, GLIPR2, GLS, GLT8D1, GLTP, GMIP, GMPR2, GNB2, GNG5, GNL1, GNL2, GNLY, GOLT1B, GOT2, GPBP1L1, GPI, GPR108, GPR174, GPR18, GPR65, GPRIN3, GPSM3, GRK2, GRK6, GSTO1, GTF2B, GTF3A, GTF3C1, GYG1, GZMK, H1-4, H2AZ1, H2AZ2, H3-3B, HADHB, HDAC1, HDAC7, HERC2, HERPUD1, HERPUD2, HGS, HIGD2A, HIPK3, HLA-DPA1, HLA-DPB1, HLA-DQA1, HLA-DQA2, HLA-DQB1, HLA-DRB5, HNRNPA2B1, HNRNPA3, HNRNPC, HNRNPH3, HNRNPM, HNRNPR, HNRNPU, HNRNPUL1, HPCAL1, HPRT1, HSBP1, HSD17B11, HSP90AA1, HSP90AB1, HSPA5, HSPB1, HSPD1, HSPE1, HTATIP2, HTT, HUS1, IARS2, IBTK, ICAM3, ID2, IDI1, IER3IP1, IFI16, IFI6, IFITM1, IFITM2, IFITM3, IFT25, IGSF8, IK, IKBKG, IKZF1, IKZF2, IKZF3, IL10RA, IL16, IL27RA, IL2RB, IL2RG, IL7R, ILK, IMP4, IMPDH1, INPP5D, IP6K2, IQGAP1, IRF3, ISG15, ISG20, ISG20L2, IST1, ITFG1, ITFG2, ITGA4, ITGAL, ITGAM, ITGB1, ITGB7, ITK, IWS1, JOSD2, JTB, JUN, JUNB, KAT6B, KATNBL1, KBTBD4, KCNA3, KCNAB2, KDELR1, KDELR2, KDM4C, KDM5C, KDM5D, KHDRBS1, KIF21A, KIFAP3, KIR2DL3, KLF10, KLF2, KLF3, KLF6, KLHDC3, KLHL36, KLRB1, KLRC2, KLRF1, KPNA1, KPNA3, KPNA4, KRT10, KXD1, L3MBTL2, LAMP1, LAMTOR5, LARP7, LASP1, LATS1, LAX1, LBH, LCK, LGR6, LIMA1, LINS1, LMO4, LONP2, LPCAT1, LPCAT4, LPIN2, LRIF1, LRP10, LRRC57, LRRFIP1, LSG1, LY6E, LY75, LYAR, LYPLA1, LYRM2, M6PR, MACF1, MAF1, MAN2B1, MAN2B2, MAP2K1, MAPK1IP1L, MARF1, MAX, MBD4, MBNL2, MCL1, MCM3AP, MCM5, MCRIP1, MCUB, ME2, MEAF6, MED10, MED15, MESD, METTL17, METTL9, MGMT, MGRN1, MIA2, MICU2, MIF, MIS18BP1, MLF2, MPHOSPH10, MRFAP1, MRPL10, MRPL12, MRPL18, MRPL20, MRPL3, MRPL33, MRPL4, MRPL41, MRPL50, MRPL51, MRPL9, MRPS12, MRPS31, MRPS33, MRPS7, MT-ND1, MT1X, MT2A, MTA2, MTCH1, MTDH, MTFP1, MTPN, MX1, MYCBP2, MYD88, MYDGF, MYG1, MYH9, MYL6, MYO1F, MZT2A, NAA20, NAA35, NAA38, NAA50, NAA60, NAAA, NADSYN1, NAP1L1, NAPG, NARS1, NBDY, NBR1, NCK1, NCOR1, NCOR2, NDFIP1, NDUFA10, NDUFA12, NDUFA2, NDUFA3, NDUFAB1, NDUFAF4, NDUFAF8, NDUFB3, NDUFC1, NDUFS3, NDUFS5, NDUFS7, NDUFS8, NECAP2, NEDD8, NEMF, NFATC3, NFKBIA, NGDN, NIBAN1, NIN, NINJ1, NIPBL, NKG7, NMRAL1, NOL7, NOP10, NOP14, NOP53, NOP58, NPRL2, NR3C1, NSD1, NSG1, NSL1, NUBP2, NUCB2, NUCLEOLIN, NUDC, NUDT21, NUMA1, NUP214, OARD1, OAS2, ODF2L, OGA, OGFR, OLA1, OPTN, ORMDL1, ORMDL2, OSBPL5, OSBPL9, OXLD1, P2RY8, P4HTM, PABPC1, PARK7, PARP1, PARP15, PARP9, PATL2, PBRM1, PCBP2, PCID2, PDCD10, PDCD6IP, PDIA3, PDLIM5, PDXDC1, PEX11B, PFDN2, PFDN6, PFN1, PGK1, PHAX, PHB2, PHF1, PHKG2, PHYKPL, PI4KB, PIAS1, PILRB, PIN4, PITPNC1, PJA2, PKM, PLAAT3, PLAC8, PLCB2, PLEK, PLEKHB2, PLEKHF1, PLEKHG3, PNKD, PNN, PNP, POFUT4, POLE4, POLG, POLR1H, POLR2C, POLR2E, POLR2F, POLR2H, POLR2I, POLR2K, POLR2L, POLR2M, POLR3D, POP4, PPDPF, PPM1G, PPM1M, PPP1CB, PPP1R15A, PPP2R1A, PPP2R5C, PPP4C, PPP4R2, PPP5C, PPP6R3, PRDM1, PRDX2, PRDX3, PRDX6, PRELID1, PRELID3B, PRKCB, PRKDC, PRMT2, PRPF6, PRR13, PRRC2A, PSD4, PSIP1, PSMA5, PSMA6, PSMB3, PSMB9, PSMC1, PSMC4, PSMD11, PSMD13, PSMD2, PSMD3, PSME1, PSME2, PSMF1, PSMG2, PTBP1, PTBP3, PTDSS1, PTGER2, PTGER4, PTGES3, PTK2B, PTP4A2, PTPN11, PTPN22, PTPN4, PTPRA, PTPRE, PTTG1, PURA, PYURF, R3HDM4, RAB11B, RAB14, RAB1B, RAB29, RAB35, RAB37, RAB5B, RAB6A, RABEP2, RABGAP1L, RALA, RALGDS, RAMAC, RANBP1, RAP1A, RARA, RASAL3, RASGEF1A, RASSF5, RB1, RBBP6, RBL2, RBM17, RBM23, RBM3, RBM33, RBM5, RBM8A, RBMS1, RBPJ, RC3H1, REEP5, REL, REV1, RFC1, RFFL, RGL4, RGS10, RGS14, RGS19, RHOF, RHOH, RICTOR, RIPOR2, RNASEK, RNF10, RNF113A, RNF181, RNF213, RO60, RORA, RPAIN, RPF1, RPL13A, RPL23A, RPL27A, RPL7, RPL7L1, RPS11, RPS16, RPS2, RPS29, RPS4Y1, RPS6KA4, RPSA, RRN3, RRP1B, RRP8, RSBN1, RSL1D1, RSL24D1, RSRC2, RSU1, RTCB, RTN4, RTRAF, RUNX3, S100A10, S100A11, S100A6, S1PR4, S1PR5, SAMD9, SAMD9L, SARNP, SART1, SASH3, SBNO1, SCAF4, SCAMP3, SCML4, SCNM1, SCOC, SDF2L1, SDHA, SDHAF2, SDHB, SDHD, SDR39U1, SEC61A1, SEC61G, SELENOF, SELL, SENP6, SEPHS2, SEPTIN11, SEPTIN9, SERINC1, SERINC3, SET, SF3A1, SF3A3, SF3B1, SH2D2A, SH3BP1, SHC1, SIT1, SIVA1, SKAP2, SKIC3, SLC16A7, SLC25A24, SLC25A5, SLC27A3, SLC30A9, SLC35B2, SLC38A1, SLC52A2, SLC5A3, SLC66A3, SLIRP, SMAD5, SMAP1, SMARCA5, SMARCC1, SMARCE1, SMC3, SMDT1, SMG1, SMIM26, SMPD4, SMYD2, SNAI3, SNAP23, SND1, SNRK, SNRNP27, SNRNP70, SNRPD1, SNRPE, SNRPF, SNX18, SNX4, SPCS2, SPN, SPNS1, SPOCK2, SPOP, SPSB3, SPTAN1, SPTBN1, SQSTM1, SREK1, SRGN, SRI, SRP72, SRSF3, SRSF7, SRSF9, SSBP1, SSNA1, SSR1, SSR3, ST13, STAG2, STAT1, STK38, STRAP, STT3A, STX12, STX4, STX5, SUCLA2, SUCLG1, SUMF1, SUMF2, SUMO1, SUMO2, SUN2, SURF4, SVIP, SYNC, SYNE2, SYNRG, SYTL1, SYTL3, TADA3, TAF12, TAF3, TAF9, TAGAP, TALDO1, TANK, TAOK3, TAP1, TAPBPL, TARS1, TASOR, TBC1D14, TBC1D20, TBC1D5, TBCB, TBCC, TBCD, TBP, TC2N, TCF7, TCHP, TDG, TDP2, TECR, TERF1, TERF2IP, TGFBR1, TGFBR2, TGFBR3, TGIF1, TGOLN2, THOC7, THRAP3, TIAL1, TIMM23, TIMM50, TLN1, TM2D1, TM9SF4, TMBIM4, TMC8, TMCO1, TMED5, TMEM123, TMEM165, TMEM183A, TMEM219, TMEM35B, TMEM43, TMEM59, TMPO, TMX1, TMX4, TNFAIP3, TNFRSF14, TNFRSF1A, TNIK, TNIP1, TNRC6B, TOPBP1, TOR1A, TPD52, TPI1, TPP2, TPST2, TRA2A, TRABD, TRANK1, TRAPPC1, TRAPPC6A, TRIM11, TRIM14, TRIM21, TRIM22, TRIM38, TRIM56, TRIP11, TRIP12, TRIP4, TRMT1, TRMT112, TRMT2A, TRPC4AP, TSC22D3, TSC22D4, TSLIG1, TSNAX, TSPAN32, TSR2, TSTD1, TTC14, TTC3, TTC38, TTC39C, TUBA1B, TULP4, TUT4, TVP23B, TXN, TXNDC17, TXNIP, TYROBP, U2SURP, UBA1, UBA2, UBAP1, UBE2A, UBE2D2, UBE2E3, UBE2G2, UBE2L6, UBLCP1, UBQLN2, UBR2, UCHL5, UFD1, UFL1, UNC13D, UNC50, UQCC2, UQCRC2, UQCRQ, USB1, USP33, USP4, UTP3, UVRAG, VAMP8, VASP, VEZF1, VIM, VPS13A, VPS33A, VPS36, VPS37B, VPS8, VSIR, WASHC3, WBP11, WBP2, WDR6, WDR82, WIPI2, WNK1, WWP2, XAF1, XCL1, XCL2, XPO1, XPO6, XRCC5, YARS1, YIF1B, YIPF3, YIPF5, YJU2B, YPEL3, YPEL5, YTHDF2, YWHAQ, ZDHHC7, ZEB2, ZFAND1, ZFP36, ZFP36L2, ZMPSTE24, ZNF22, ZNF276, ZNF410, ZNF506, ZNF600, ZNF83, ZNFX1, ZNHIT3, ZPR1, ZYX

Column: Table_4.xlsx-subcluster_4_severe_vs_healthy-CD16_CD8_TEMRA_4_severe_vs_healthy
Genes (1319): AAK1, ABHD14A, ACAA1, ACADM, ACAP1, ACD, ACLY, ACO2, ACTR1A, ACTR6, ADAM8, ADD1, ADGRE5, ADGRG1, ADIPOR1, ADSS2, AFF1, AGPS, AHNAK, AKAP13, AKIRIN2, AKNA, AKR1B1, ALG13, ALG5, ALKBH5, ALOX5AP, AMD1, ANKRD10, ANKRD11, ANKRD12, ANKRD17, ANP32B, ANP32E, ANTKMT, ANXA11, ANXA2, ANXA2R, ANXA7, AOAH, AP1M1, AP2B1, AP2S1, AP3S1, APLP2, APOBEC3C, APOL1, APOL3, ARB2A, ARF3, ARF6, ARFGAP2, ARHGAP15, ARHGAP30, ARHGAP4, ARHGAP45, ARHGAP9, ARHGDIB, ARHGEF1, ARHGEF9, ARID4B, ARID5A, ARL16, ARL2BP, ARL5A, ARL6IP1, ARL6IP4, ARL6IP6, ARMC6, ARPC1A, ARPC2, ARRDC1, ASAH1, ASCL2, ATF7IP, ATG12, ATG16L2, ATG5, ATP1A1, ATP2A3, ATP2B4, ATP5F1C, ATP5MF, ATP5PB, ATP5PF, ATP5PO, ATP6AP1, ATP6AP2, ATP6V0E2, ATP6V1D, ATP8A1, ATRAID, ATXN10, AURKAIP1, B3GNT2, B4GALT3, BABAM1, BAG6, BAX, BAZ1A, BAZ2A, BCKDHA, BCL11B, BCL2L1, BDP1, BET1L, BIN1, BIN2, BLOC1S1, BLOC1S4, BLTP1, BMAL1, BOD1L1, BPTF, BRD2, BRMS1, BSG, BTG1, BTN3A1, C11orf21, C12orf57, C12orf75, C12orf76, C14orf119, C16orf54, C19orf25, C1orf21, C1orf35, CABIN1, CALCOCO2, CALHM2, CALM1, CALR, CAPN1, CAPNS1, CAPZA2, CARD8, CARHSP1, CASP1, CASP4, CAST, CBX1, CBX3, CCAR2, CCDC12, CCDC186, CCDC25, CCDC47, CCL3, CCL4, CCL4L2, CCND2, CCND3, CCNG1, CCNH, CCNI, CCS, CCT3, CCT5, CCT8, CD160, CD164, CD244, CD27, CD2BP2, CD3D, CD47, CD58, CD69, CD8A, CD96, CDC25B, CDIP1, CDK12, CDK17, CDK2AP2, CDK5RAP3, CDKN1B, CDV3, CELF1, CELF2, CENPT, CEP290, CEP57, CEP78, CERT1, CFAP298, CFAP97, CFH, CFLAR, CHAMP1, CHD1, CHFR, CHKB, CHLSN, CHMP5, CHURC1, CISH, CITED2, CKLF, CLIC3, CLPP, CLPTM1, CLSTN1, CLTA, CLTB, CMAS, CMPK1, CNOT7, CNPY2, CNST, COA3, COA6, COL6A3, COMMD4, COMMD7, COMT, COPA, COPE, COPS2, COPS3, COPS4, COPS8, COPS9, COX16, COX17, COX5A, COX7A2, COX7A2L, COX7C, CPSF6, CRBN, CREBRF, CREBZF, CRIP1, CRLF3, CRTAM, CRYBG1, CST3, CST7, CTDSP1, CTR9, CTSS, CUL2, CUL5, CWC15, CXCR3, CXCR4, CXXC5, CYB561A3, CYB561D2, CYB5B, CYFIP2, CYREN, CYRIB, CYTH1, CYTH4, CYTIP, DAD1, DARS1, DAZAP2, DBNL, DCTN1, DDA1, DDB1, DDHD1, DDIT4, DDRGK1, DDT, DDX19B, DDX21, DDX23, DDX24, DDX39B, DDX46, DDX5, DDX55, DECR1, DEF6, DEK, DELE1, DENND1C, DENND4C, DENR, DFFA, DGCR6L, DGKZ, DHX30, DHX36, DIAPH1, DIP2A, DLGAP4, DNAJA1, DNAJB1, DNAJB6, DNAJC10, DNAJC19, DNAJC3, DNAJC7, DNAJC8, DNM1L, DNPEP, DNTTIP2, DOCK8, DOK2, DPH3, DPM3, DPP8, DPY30, DRAM2, DUSP1, DUSP2, EAPP, EBP, ECD, ECH1, ECSIT, EEF1D, EFHD2, EHMT1, EIF1AX, EIF2AK1, EIF2S2, EIF3D, EIF3H, EIF3I, EIF3M, EIF4A2, EIF4E2, EIF4G3, EIF4H, EIF5, EIF6, ELAVL1, ELF1, ELF2, ELMO1, ELMO2, ELOB, EMC3, EMC7, ENPP4, ENSA, EOMES, EP400, EPRS1, EPS15, ERAP1, ERAP2, ERCC3, ERCC5, ERGIC1, ERH, ERP29, ERP44, ESYT1, ETFA, ETFB, ETS1, EVL, EXOC2, EXOSC1, EZR, F2R, FAAP20, FAM107B, FAM111A, FAM120B, FAM13B, FAM162A, FAM217B, FAM32A, FAM50A, FBXO3, FBXO34, FCGR3A, FCMR, FCRL3, FCRL6, FDFT1, FGD3, FIS1, FKBP1A, FKBP3, FKBP5, FKBP8, FLOT1, FLOT2, FNBP1, FNBP4, FOXJ3, FOXN3, FPGS, FRYL, FTH1, FTL, FTSJ1, FUS, FUT8, FXYD5, FYN, FYRD1, G6PD, GABARAPL1, GABARAPL2, GAK, GAPDH, GAR1, GBP1, GBP2, GCC2, GCLM, GGA1, GHITM, GIMAP1, GIMAP6, GIT2, GLIPR1, GLIPR2, GLO1, GLRX, GLT8D1, GMIP, GMPR2, GNAI2, GNB2, GNG5, GNL1, GNLY, GOLGA4, GOLPH3, GOT2, GPI, GPKOW, GPR108, GPR18, GPR65, GPRIN3, GPS1, GPS2, GPSM3, GRK2, GRK6, GSTK1, GTF2A2, GTF3C1, GUSB, GYG1, GZMB, GZMK, H1-2, H1-3, H2AZ1, H2AZ2, HACD4, HADHB, HDAC1, HDAC2, HDAC7, HDDC2, HELZ, HERC2, HERPUD2, HIF1A, HINT1, HIPK3, HK1, HLA-A, HLA-B, HLA-DMA, HLA-DPA1, HLA-DQA1, HLA-DQA2, HLA-DQB1, HLA-DRA, HLA-DRB1, HLA-DRB5, HMGB1, HMGN1, HNRNPA3, HNRNPR, HOPX, HPCAL1, HPS1, HPS3, HSD17B11, HSP90AB1, HSPA1A, HSPA5, HSPD1, HSPE1, HTT, HUS1, IAH1, IBTK, ICAM2, IDH2, IFI16, IFI6, IFITM1, IFNAR2, IK, IKBKG, IKZF1, IKZF2, IKZF3, IL10RA, IL12RB1, IL16, IL27RA, IL2RB, IL2RG, IL32, IL7R, ILF2, ILK, IMP3, IMPDH1, INO80E, INPP5D, IP6K2, IQGAP1, IRF7, IRF9, ISG20, ITFG1, ITFG2, ITGAL, ITGAM, ITGB1, ITGB2, ITGB7, ITM2A, JAGN1, JOSD2, JUN, JUNB, KAT6B, KATNBL1, KCNA3, KCNAB2, KDM4C, KDM5A, KDM5C, KDM5D, KEAP1, KHDRBS1, KIF21A, KIF2A, KIFAP3, KIR3DL2, KLF12, KLF2, KLF3, KLF6, KLHDC3, KLHL36, KLRC2, KLRC4, KLRF1, KLRG1, KPNA1, KPNA4, KRI1, KRR1, KTN1, L3MBTL2, LAGE3, LAIR1, LAMP1, LAMTOR1, LAMTOR2, LAMTOR5, LATS1, LAX1, LBH, LBR, LCK, LCP2, LEPROTL1, LGALS1, LGR6, LINS1, LIPA, LLPH, LMF2, LMO4, LONP2, LPCAT1, LPIN2, LRIF1, LRP10, LRRC57, LRRC59, LRRFIP1, LSG1, LSM1, LSM12, LSM14A, LTA4H, LTAP1, LTBP4, LUC7L3, LY75, LYAR, LYN, LYPLA1, LYRM2, MACF1, MACROH2A1, MAD1L1, MAD2L2, MAN1A2, MAN2B1, MAN2B2, MAP2K1, MAP2K3, MAPK1IP1L, MAPKAPK3, MARF1, MATK, MAX, MAZ, MBNL2, MCL1, MCM3, MCM3AP, MCM5, MCRS1, MCTP2, MDH1, MDH2, MEAF6, METTL17, METTL5, MGAT4A, MGMT, MGST3, MIB2, MICU2, MMADHC, MORC3, MPHOSPH10, MRFAP1, MRPL10, MRPL14, MRPL18, MRPL20, MRPL28, MRPL33, MRPL4, MRPL41, MRPL50, MRPS10, MRPS18C, MRPS31, MRPS33, MRPS5, MT-ATP6, MT-ND1, MT-ND2, MT-ND3, MT-ND4, MT1E, MT1F, MT1X, MTA2, MTDH, MTPN, MYADM, MYD88, MYG1, MYH9, MYL6, MYO1F, MZT2A, N4BP2L2, NAA38, NAA50, NAA60, NACA, NADSYN1, NAP1L1, NAPA, NAPG, NARF, NARS1, NBR1, NCK1, NCOA4, NCOR1, NCOR2, NCR1, NCR3, NDFIP1, NDUFA10, NDUFA12, NDUFA2, NDUFA3, NDUFA5, NDUFA6, NDUFA7, NDUFA8, NDUFAF8, NDUFB1, NDUFB3, NDUFB4, NDUFB6, NDUFS3, NDUFS8, NDUFV1, NECAP2, NELFCD, NEMF, NFATC3, NFE2L2, NFKBIA, NFYC, NGLY1, NHERF1, NHP2, NIBAN1, NIFK, NIN, NIPBL, NMRAL1, NOL7, NOP10, NOP14, NR1H2, NRDC, NSD1, NSG1, NSL1, NSMCE1, NT5C, NT5C3A, NT5DC1, NUBP2, NUCB2, NUDC, NUDT16L1, NUMA1, NUP210, NUP50, NUTF2, OARD1, OAS2, OFD1, OGA, OGFR, OPTN, ORAI1, ORMDL1, OSBPL5, OXA1L, OXLD1, P2RY8, P4HB, P4HTM, PABPC1, PARP10, PARP8, PARP9, PBRM1, PCBP1, PCBP2, PCID2, PCSK7, PDCD10, PDCD2, PDCD6IP, PDLIM5, PFDN2, PFDN5, PFDN6, PFKP, PGK1, PHB2, PHF11, PHF20, PHF20L1, PHKG2, PI4KB, PIAS1, PIGC, PIK3CD, PIK3IP1, PIK3R1, PILRB, PIM1, PIN1, PITPNB, PITPNC1, PJA2, PKM, PKN1, PLAAT3, PLCB2, PLD3, PLEK, PLEKHA2, PLEKHF1, PLEKHG3, PLP2, PNKD, PNN, PNRC2, POFUT4, POLG, POLR1H, POLR2A, POLR2B, POLR2E, POLR2H, POLR2J, POLR2K, POLR2M, POLR3D, POP4, PPCS, PPDPF, PPHLN1, PPM1G, PPM1M, PPP1R10, PPP1R15A, PPP2R1A, PPP3CA, PPP4R2, PPP5C, PRDM1, PRDM2, PRDX2, PRDX3, PRDX6, PRELID1, PRKCB, PRMT1, PRMT2, PRPF19, PRPF8, PRR13, PRRC2C, PSD4, PSIP1, PSMA1, PSMA3, PSMA5, PSMB3, PSMB7, PSMB9, PSMD1, PSME1, PSPC1, PTGDR, PTGER2, PTGES3, PTK2B, PTMS, PTP4A2, PTPN2, PTPN4, PTPN7, PTPRE, PTRHD1, PTTG1, PUF60, PURA, PXN, PYCARD, PYHIN1, R3HDM4, RAB10, RAB11B, RAB14, RAB1B, RAB24, RAB29, RAB35, RAB5B, RAB8B, RABEP1, RABEP2, RABGAP1L, RALGDS, RAMAC, RAN, RANBP1, RARA, RASA3, RASAL3, RASGRP2, RASSF5, RBBP6, RBM17, RBM23, RBM3, RBM39, RBM4, RBM42, RBM5, RBMX, RBPJ, RBX1, RCE1, REEP5, RESF1, REV1, REXO2, RFC1, RFFL, RFTN1, RGS10, RGS14, RICTOR, RIPOR2, RMC1, RNASEH2B, RNASEH2C, RNASEK, RNASET2, RNF10, RNF111, RNF113A, RNF114, RNF115, RNF13, RNF167, RNF181, RNF40, RNF5, RNMT, RO60, ROMO1, RPF1, RPL11, RPL18A, RPL27, RPL27A, RPL36AL, RPL4, RPL5, RPL7, RPL7L1, RPL8, RPS16, RPS19, RPS19BP1, RPS2, RPS26, RPS27L, RPS6KA1, RPS6KA4, RPS6KB2, RPS8, RPS9, RRAGA, RRN3, RSF1, RSL1D1, RSL24D1, RSRC1, RSU1, RTN4, RUNX1, S100A10, S100A11, S1PR1, S1PR4, S1PR5, SAFB, SAMM50, SAR1A, SARAF, SART1, SASH3, SAT1, SCAF11, SCAF4, SCAMP2, SCP2, SDF2L1, SDHA, SDHAF2, SDHB, SDHD, SDR39U1, SEC13, SEC22B, SEC23IP, SEC63, SECISBP2, SELENOF, SELENOM, SELENOS, SELL, SENP6, SEPHS2, SEPTIN1, SEPTIN9, SERINC1, SF3B1, SF3B2, SFXN1, SH2D2A, SH3BGRL3, SH3BP1, SH3BP2, SH3BP5, SHARPIN, SHC1, SHISA5, SHMT2, SIGIRR, SIRT7, SIVA1, SKAP2, SKIC3, SKP1, SLA, SLA2, SLAIN2, SLC25A11, SLC25A20, SLC25A5, SLC27A3, SLC2A3, SLC35B2, SLC39A10, SLC4A7, SLC52A2, SLC5A3, SLC66A3, SLC75A1, SLFN5, SLIRP, SLTM, SMAP1, SMAP2, SMARCA5, SMARCAD1, SMC3, SMCHD1, SMDT1, SMG1, SMIM12, SMPD1, SMPD4, SNAI3, SNRNP27, SNRNP40, SNRNP70, SNRPA1, SNRPD1, SNRPD2, SNRPF, SNU13, SNW1, SNX18, SNX3, SNX4, SNX5, SOAT1, SOD1, SP100, SP110, SPCS2, SPCS3, SPN, SPNS1, SPOCK2, SPOP, SPPL2A, SPRYD3, SPSB3, SPTAN1, SPTBN1, SREK1, SRGN, SRP72, SRPK2, SRRM2, SRSF1, SRSF11, SRSF3, SRSF6, SRSF7, SRSF9, SSNA1, SSR1, ST13, ST8SIA4, STAG2, STAT4, STAT5A, STAT6, STMP1, STRAP, STT3A, STX5, SUB1, SUCLA2, SUMF1, SUMF2, SUMO1, SUMO2, SUN2, SUPT16H, SVIP, SYAP1, SYNC, SYNCRIP, SYNE2, SYNRG, SYPL1, SYT11, SYTL3, SZRD1, TAGAP, TAGLN2, TALDO1, TANK, TAPBP, TAPBPL, TARS1, TBC1D10C, TBC1D20, TBC1D5, TBCC, TBCD, TBP, TBPL1, TBX21, TC2N, TCERG1, TCF7, TDP2, TES, TFDP2, TGFBR3, TGIF1, TGOLN2, TIAL1, TIMM23, TLE4, TLN1, TM2D1, TM9SF4, TMBIM4, TMC6, TMC8, TMED5, TMEM123, TMEM126A, TMEM141, TMEM219, TMEM243, TMEM50A, TMPO, TMSB10, TMX4, TNFAIP3, TNFAIP8, TNFRSF14, TNFRSF1A, TNFRSF1B, TNFSF14, TNIK, TNIP1, TNKS2, TNRC6B, TOMM22, TOP1, TOPBP1, TOR1AIP1, TOR2A, TOX, TPD52, TPI1, TPM3, TPST2, TRA2A, TRABD, TRAF5, TRAPPC1, TRAPPC4, TRAT1, TRIM11, TRIM22, TRIM38, TRIM56, TRIP12, TRIP4, TRIR, TRMT10C, TRMT2A, TRPC4AP, TSC22D3, TSC22D4, TSEN15, TSEN54, TSLIG1, TSNAX, TSPAN32, TSR2, TSSC4, TSTD1, TTC1, TTC14, TTC17, TTC3, TUBA1B, TUBA4A, TULP4, TVP23B, TWF1, TXN, TXN2, TXNDC12, TXNIP, TYROBP, TZMP1, U2SURP, UBA1, UBAP1, UBE2A, UBE2D2, UBE2E3, UBE2G2, UBE2I, UBE2J2, UBE2L3, UBE3A, UBLCP1, UBN1, UBXN4, UFD1, UFL1, UFM1, UGP2, UNC13D, UPF2, UPP1, UQCC2, UQCR11, UQCRB, UQCRC2, UQCRFS1, UQCRQ, UROD, USP16, USP3, USP4, USP47, UXT, VAMP5, VASP, VIM, VPS16, VPS25, VPS26B, VPS28, VPS29, VPS35, VPS36, VPS51, VPS8, VSIR, WASHC3, WBP2, WDR6, WDR82, WDR83OS, WIPI2, WWP2, XAB2, XBP1, XCL1, XCL2, XPC, XPO1, XPO6, XRCC1, XRCC5, XRN1, XRN2, YIF1B, YJU2B, YME1L1, YPEL5, YTHDF2, YWHAH, YY1, ZAP70, ZBP1, ZC3H15, ZC3HAV1, ZDHHC12, ZDHHC24, ZDHHC7, ZEB2, ZFAND1, ZFAND2B, ZFP36, ZFP36L1, ZFP36L2, ZMPSTE24, ZNF217, ZNF24, ZNF276, ZNF410, ZNF506, ZNF600, ZNF83, ZPR1, ZRANB2, ZRSR2, ZYX

Column: Table_4.xlsx-subcluster_4_severe_vs_mild-CD16_CD8_TEMRA_4_severe_vs_mild
Genes (681): ABI1, ABT1, ACADVL, ACAP2, ADIPOR1, ADRB2, AGTPBP1, AK2, AKAP13, AKR1A1, ALKBH7, ALOX5AP, AMD1, ANAPC13, ANKRD11, ANP32E, ANXA1, AP1M1, AP3S1, APOL6, APPL1, ARAP2, ARF4, ARFGAP2, ARGLU1, ARHGAP30, ARID4A, ARID5A, ARL2, ARL4C, ARL6IP4, ARL8B, ARPC1B, ARRB2, ASAH1, ATG5, ATM, ATP2B1, ATP5F1C, ATP5F1D, ATP5MG, ATP5PB, ATP6AP1, ATP6V0E1, ATP6V1E1, ATP8A1, B3GAT3, B3GNT2, BAX, BAZ2A, BDP1, BIN1, BLCAP, BLOC1S4, BPTF, BRMS1, BTF3, BTG1, BTN3A1, BTN3A2, BUD23, C11orf58, C12orf57, C1QBP, C1orf21, CALCOCO2, CALM2, CAMLG, CAPN1, CAT, CBLB, CBR1, CBX1, CCDC186, CCDC25, CCDC59, CCDC90B, CCL4L2, CCNDBP1, CCNG1, CCT2, CCT3, CCT5, CCT6A, CCT7, CD160, CD244, CD44, CD46, CD5, CD52, CD69, CD7, CD74, CD84, CD8B, CD96, CDC123, CELF2, CERS2, CFAP97, CFDP1, CHCHD2, CHD2, CHIC2, CHTF8, CHURC1, CLINT1, CLNS1A, CMAS, CMC1, CMPK1, CMTM3, CMTM6, CNN2, COMT, COPS2, COPS3, COPS6, COX17, CPT1A, CRBN, CSTB, CTSW, CUL5, CUTA, CX3CR1, CXCR4, CYB5B, CYB5R3, CYTH1, DAD1, DARS1, DBNL, DCAF7, DCP2, DCTN2, DDHD1, DDIT4, DDRGK1, DDX21, DDX23, DDX27, DDX3X, DDX6, DECR1, DEF6, DENND1C, DGCR6L, DGKZ, DHRS7, DHX36, DMAC1, DNAJC19, DNM1L, DNMT1, DOK2, DPM3, DRAP1, DSTN, DUSP23, DYNC1H1, DYNC1LI1, EEF1D, EIF1B, EIF2AK2, EIF2S3, EIF3F, EIF3G, EIF3J, EIF4B, EIF4E2, EIF4G3, EIF5A, ELF2, EMC3, ENSA, EPSTI1, ERAP2, ERCC5, ETFA, ETFB, EVI2B, EVL, EXOSC1, F2R, FAM111A, FBXO7, FCRL3, FCRL6, FDFT1, FKBP5, FLI1, FLII, FLNA, FUS, FYN, FYTTD1, G3BP2, GAB3, GAPDH, GAR1, GBP2, GBP5, GCC2, GDE1, GHITM, GIMAP1, GIMAP5, GIMAP6, GIT2, GLUD1, GNAI2, GNLY, GNPTG, GOLPH3, GORASP2, GPATCH8, GPR174, GPS1, GPX4, GRK6, GSTK1, GTF3A, GUSB, GZMB, H1-3, H1-4, HDDC2, HERPUD1, HEXA, HIGD2A, HINT1, HK1, HLA-A, HLA-B, HLA-DMA, HLA-DPA1, HLA-DPB1, HLA-DRA, HLA-DRB1, HLA-DRB5, HMGN1, HMGN3, HNRNPH3, HNRNPUL1, HOPX, HPRT1, HPS3, HSP90AA1, HSPB1, ICAM2, ICAM3, IFI6, IFITM1, IFITM2, IFITM3, IFNAR2, IFT25, IKZF2, IL10RA, IL12RB1, IL2RB, ILF2, IMP3, INO80E, INPP4B, INTS11, IRF7, IRF9, IST1, ITGA4, ITGB1, ITGB2, ITK, ITM2A, IVD, JUN, KDELR1, KIF2A, KIFAP3, KIR2DL3, KIR3DL2, KLF2, KLHDC3, KLHL24, KLRB1, KLRC2, KLRF1, KPNA3, KRI1, LAIR1, LAMTOR1, LAMTOR2, LAMTOR4, LAMTOR5, LAPTM4A, LARS1, LASP1, LEPROTL1, LGALS1, LIPA, LLPH, LMF2, LSM1, LSM14A, LSM3, LSM4, LSM8, LSP1, LTAP1, LUC7L2, LUC7L3, LY6E, LYRM2, LYST, M6PR, MACROH2A1, MAD2L2, MAN1B1, MAP3K8, MAPK1, MATK, MBD4, MCL1, MCRIP1, MCTP2, MCUB, MDH1, MDH2, METTL23, METTL26, METTL5, METTL9, MGAT1, MGST3, MIA3, MIB2, MICOS10, MIS18BP1, MLF2, MMADHC, MOB2, MPLKIP, MRPL12, MRPL16, MRPL28, MRPL33, MRPL51, MRPL57, MRPL9, MRPS10, MRPS12, MRPS15, MRPS5, MT-ND1, MT-ND3, MT1E, MT1F, MT2A, MTCH1, MTFP1, MTRFR, MX1, NAA50, NACA, NAPA, NARF, NCBP3, NCOA4, NCOA7, NCOR1, NCOR2, NCR3, NDUFA6, NDUFAF8, NDUFB6, NDUFB9, NDUFS7, NDUFV1, NEDD8, NFKBIA, NGLY1, NHP2, NIN, NINJ1, NRDC, NSA2, NSG1, NSMCE1, NT5C, NT5DC1, NUMA1, NUP42, NUP50, OAS2, ODF2L, OFD1, ORAI1, OSBPL9, OSTF1, OXA1L, P4HB, PARP1, PARP8, PBDC1, PCBP1, PCGF5, PCSK7, PDCD5, PFDN2, PFDN5, PHF1, PHF20L1, PIGC, PIK3CD, PIK3R1, PIM1, PIN4, PLEKHA2, PLEKHB2, PLSCR3, PNN, PNP, PNRC2, POFUT4, POLR2B, POLR2E, POLR2F, POLR2J, POLR2L, PPM1M, PPP2R5C, PPP2R5E, PPP3CA, PRDM1, PRDM2, PRDX1, PRDX6, PRELID3B, PRKDC, PRPF31, PRPF8, PRRC2A, PRRC2C, PRSS23, PSMA4, PSMA7, PSMB10, PSMB3, PSMB7, PSMC1, PSMD2, PSMD3, PSME2, PSPC1, PTPN2, PTRHD1, PXN, PYCARD, PYHIN1, RALA, RANGRF, RASA3, RASAL3, RASGRP2, RB1, RBBP4, RBM39, RBM4, RBM8A, RBMS1, RBX1, RCE1, RESF1, REXO2, RGS19, RHOH, RIN3, RNASEH2C, RNF167, RNPS1, ROMO1, RPAIN, RPL14, RPL18A, RPL27, RPL29, RPL37A, RPL5, RPL7L1, RPS11, RPS15A, RPS19, RPS2, RPS26, RPS27L, RPS4Y1, RPSA, RRAGA, RRP1B, RSBN1, RSL1D1, RSL24D1, RTRAF, S100A4, S1PR1, S1PR5, SAMD9L, SAMM50, SAR1A, SAT1, SBNO1, SCAMP2, SCNM1, SEC23IP, SEC61G, SECISBP2, SELENOS, SELPLG, SEPTIN1, SEPTIN11, SETX, SH2D2A, SH3BGRL3, SH3BP5, SHARPIN, SHFL, SHISA5, SHMT2, SIGIRR, SIT1, SLA, SLA2, SLC25A11, SLC25A6, SLC2A3, SLC38A1, SLFN5, SLTM, SMAP2, SMARCAD1, SMC3, SMCHD1, SMIM26, SNRK, SNRPE, SNRPN, SNW1, SNX3, SNX5, SOD1, SP110, SP4, SPOCK2, SPON2, SPRYD3, SRP68, SRP9, SRPK1, SRPRB, SRRM2, SRSF1, SRSF7, SSH2, SSR3, STAT1, STAT4, STING1, STK17A, STMP1, SUB1, SUCLG1, SUMO1, SUPT16H, SYAP1, SYNE1, SYTL1, TADA3, TAF3, TAF7, TAP1, TAPBP, TASOR, TBPL1, TBX21, TERF2IP, TES, TFAM, TFDP2, TMC8, TMED5, TMEM123, TMEM141, TMEM165, TMEM35B, TMEM50A, TMEM59, TNFAIP8, TNFRSF14, TNFRSF1B, TNIP1, TNKS2, TOMM22, TOP1, TOR1AIP1, TOR2A, TOX, TPI1, TPM3, TRAT1, TSC22D3, TSEN54, TSPAN32, TUBA4A, TUT4, TXN2, TXNDC12, TXNDC17, TYROBP, UBA2, UBE2I, UBE2J2, UBE2L3, UBE2L6, UBL7, UBLCP1, UBR2, UBXN4, UCP2, UFM1, UGP2, UNC119, UNC45A, UPF2, UQCR11, UQCRC1, UROD, USB1, UTP3, UXT, VAMP5, VDAC1, VEZF1, VKORC1, VMA22, VPS35, VPS37B, VPS51, VSIR, WBP1, WNK1, XAB2, XAF1, XBP1, XCL1, XCL2, XRCC6, XRN1, YARS1, YIPF5, YWHAH, YWHAQ, YY1, ZAP70, ZBP1, ZBTB38, ZC3H15, ZC3HAV1, ZCRB1, ZFC3H1, ZFP36, ZFP36L1, ZFP36L2, ZNF207, ZNF292, ZNF655, ZNFX1, ZNHIT3, ZRSR2, ZYX
